Gene lists read by software from the paper's tables and supplementary files (Rummagene). Names were converted to human gene symbols, whatever the organism studied; row order is not kept.

Genes (9): CUL3 TBR1 CHD8 POGZ DYRK1A ANK2 KATNAL2 SCN2A GRIN2B
Column: 41422_2018_53_MOESM11_ESM.xlsx-hcASD_coexpressed_genes_top1000-regulatoryGene
Caption: Autism risk genes might be up-regulated in mid-gestation human cortical projection neurons.**5**  Supplementary information, Table S5

Genes (496): PTF1A DIO1 H2AC12 KRTAP9-4 ISL2 MT1B NR5A2 H3C6 GBP5 SHH ZNF705D DEFB119 GPRASP2 MTNR1B FCGR3B OR13C2 MMP12 AWAT1 SERPINB3 VPREB1 DUXA PLEK2 TNNT3 ALPP MAFK TNFSF11 NLRP9 PGLYRP3 PITX2 CRP ERN2 BSND PCDHGA1 TTR GATA1 BECN2 PLA2G1B DEFB131A DIO3 KRT33B CCDC68 OR6C75 PITX3 IRX4 COL10A1 CIMAP1A PCARE PDCL2 TEX55 LIPM GOLGA6L22 ZSCAN5B MSH5 GHSR DLX3 RLN3 EVC2 SNX31 OR4C12 SCN10A TSPAN10 ZNF474 GGTLC1 C5AR2 SELE KRT27 CXCR5 CXorf58 ARL13A SATL1 MYADML2 PPP1R3A ZNF878 MYL2 ZACN ACY1 OR4F17 ESPNL RETN KRTAP1-1 NME2 GZMM ZNF727 GCNT4 FIGLA KRT80 WFDC11 NUTM2F TNNI3K PGA5 CTF1 FMO1 RAB44 BHLHE40 OR51V1 SYNE3 OTOL1 KRTAP4-2 GFI1 ESRP2 KBTBD13 RLN1 TNFRSF17 C1orf185 HTR3D TMEM270 WFDC10B TCF21 SP6 CRNN ADAMTSL5 SFTPA1 FOXD2 PCDHGA11 LCN10 HOXD10 UBXN10 SERPINA5 IL25 FGF16 IL4 MIOX H2BC3 SRPX2 GJA8 OR6C65 SPRR1A CDK11A TMEM174 MAGEB4 CCDC27 OR4C46 MUSTN1 SPMAP1 OR8H3 TTC34 FLG BDKRB1 KRT78 KRTAP16-1 RELL2 PDILT FAM111B HOXA6 PRL SMYD1 VAX2 IL17RE PRKAG3 DSG4 FCRL5 LGALS16 SKOR2 OR4A47 MUC13 BATF SPRY3 MCTS2 OR8D1 VSTM5 SLC22A11 ALKAL1 SPRR3 XKRX AWAT2 AGXT SLFN12 ASPG MSLN ARHGAP40 PIP SLC6A18 PLGLB2 LHX4 NMS DEFA4 CFH RAET1L GATA5 NUTM2A MRAP CPB1 CTAGE4 PCDHGB3 TAS1R3 RBMXL2 LY6G6F FSHR HLA-DQA1 CEACAM4 CRB3 IFNL2 MUC17 KRTAP5-8 HOXD8 SERPINB4 C1orf167 PRR30 TBX20 KRTDAP KRTAP4-1 C7orf33 PRSS21 OR8K3 DCST1 MAGEB17 ZNF728 WNT10A NBPF9 PDE6H TMPRSS6 PSG2 UMOD H2BC26 MROH2A RGS21 TEX12 EPYC ZNF679 HIGD2B LUC7L2 TCF23 ANTXRL REC114 OR5V1 SERPINB12 IL6 BICDL2 TSLP BMI1 SBK2 GPR27 ZNF479 VHLL OR2T33 OR1S1 DNASE2B APOBEC3H CCNB3 DRC11L LGALS12 KRTAP21-3 DEFB132 OR51B2 TFPI2 ASB11 PGA3 GSTA5 TDRD15 MLN SOX30 ARID3C CLEC4F PRDM9 RP1L1 MC5R UTS2R GSX2 SERPIND1 MYH7 OLFM4 NCR2 CSH2 OR1J2 TINAGL1 TBX22 DNTT SLC22A31 OR7A17 NEU2 RDH8 PCDHGC5 ABCG8 KRT81 TREML2 HOXC10 LCE1F HOXB7 AQP9 OVOL3 TMEM253 GPR33 TMEM252 SPATA31E1 ACER2 SFTPC GFI1B TAS2R43 DLK1 ORM2 SPATA31D3 TMEM92 SERPINB13 KIAA0408 LONRF3 SERPINA10 PRKACG SCLY KISS1 KRTAP26-1 ZFY HOXA2 TPPP2 SCARA5 MAGEB5 MAFA AQP7 DDX3Y SLC2A2 OASL ADH7 DSC1 TMCO2 ZNF224 IRX6 PPP1R27 WBP1 H3C3 C5orf46 RUMY2 MUC5B FCN1 ACER1 CA5A CD70 FAM3D EIF1AY ADAMTS1 EGLN2 FMR1NB LIF MAGEC1 TSSK3 TPTEP2-CSNK1E PRAMEF1 CPLANE2 CLCA4 CFHR5 SLC22A25 IMPG1 MRGPRX3 GFRA3 IFNW1 CDRT15L2 SLC17A1 SLCO1B3 ATP1A4 IP6K3 PYY MAP1B CHRNA9 PRR21 IL18RAP KLK14 FAM3B BPIFB2 FBP2 CHIA HNF1A TNFRSF18 HESX1 GPR119 CPSF4L SEM1 CDC20B ACOX2 PRSS8 SPACA4 SMIM24 TNFRSF13B UGT1A7 CDC42BPG EPO ITLN1 DEFB113 FPR2 OXER1 PCDHGA6 HGD CRYBA4 LMX1A IGSF23 TSGA10IP OR1I1 OR5K4 UROC1 SBSN CCL19 INHBE LILRA4 MFSD6L PTGES3L-AARSD1 TMEM266 SPATA31A6 GSX1 FOXN1 NKX2-3 SPATA31A1 SERPINB7 ANO9 ANKRD61 CLDN19 SPATA31C2 PGPEP1L FYCO1 CALHM4 EDDM3A PCDHGB4 OR2T8 RXFP3 SNRPN LYZL4 PSORS1C2 C22orf15 IFNA16 SRD5A2 HORMAD2 ZG16B VN1R5 NOTUM SUPT20HL1 CTRB2 TMSB4Y CCDC116 CASP14 OR2B2 SMAD6 CC2D2B CD177 PRDM13 ADAMTS12 CA6 IFIT1B LSMEM2 RETNLB CLEC12A LINGO4 SMIM35 PRSS57 OR10H4 GDPD4 ANKRD1 MYH4 CD80 NMUR2 C1orf94 TBX4 SPIC IL36G AADACL3 STON1-GTF2A1L C19orf67 OTP TREX2 BNC1 CCDC42 TESPA1 PNLIPRP1 KDM5D PSG7 CCDC179 TGM4 MBD3L3 OR6C76 GPR50 KRTAP5-1 LRCOL1 KRTAP3-2 C8B CSN1S1 SMR3B NTN3 CFHR3 DDX53 RPE65 OR5AK2 TRIM77 CLDN20 C1orf116 SLC26A9 UBE2U GTSF1 NPSR1 FGF10 BAGE ITIH6 LHFPL1 DUOXA1 TRIM64 GAST TAS2R19 PSG5 CXCR6 SPINK14 OR13H1 LEP
Column: 41422_2018_53_MOESM11_ESM.xlsx-hcASD_coexpressed_genes_top1000-targetGene
Caption: Autism risk genes might be up-regulated in mid-gestation human cortical projection neurons.**5**  Supplementary information, Table S5

Genes (8): DYRK1A CUL3 ANK2 SCN2A KATNAL2 CHD8 TBR1 POGZ
Column: 41422_2018_53_MOESM11_ESM.xlsx-hcASD_interactions_with_pASD-regulatoryGene
Caption: Autism risk genes might be up-regulated in mid-gestation human cortical projection neurons.**5**  Supplementary information, Table S5

Genes (114): ZFYVE26 SYNGAP1 LTN1 VCP TUBGCP4 RELN NRXN1 SPAST ASH1L PHF2 KMT5B S100G ASAH2 NUAK1 NCKAP1 MTMR12 MPHOSPH8 PAX5 SLC25A39 PRPF39 ACACB SETBP1 UNC80 DST ETFB SMARCC2 MTHFS L1CAM RIMS1 BRF2 CSDE1 MED13L RAD21L1 USP15 CACNA2D3 TBC1D23 ZMYM2 ARID1B CTTNBP2 PPP1R15B TRIP12 BLTP2 ZMYND11 ADNP NAXD ATP1B1 PHF7 NFKBIL1 CUBN FARP1 SLC7A7 ADAM33 PCYT1A SCP2 BTN1A1 KDM6B TRIM17 COL25A1 ANO5 RPS6KA3 MAP3K14 PCOLCE NR3C2 ATP10D IQGAP2 ECM2 FAM91A1 ITGA5 DLL1 SCUBE2 LMTK3 SPATA13 DNAH5 FCRL6 KIAA0232 WDFY3 MYH10 PDCD1 NFIA SETD2 RO60 RNF38 DIP2A TRPM5 EPHB2 SHANK2 MBD5 APH1A EFCAB5 PCDHA13 CBX4 POLRMT RAB2A CNOT3 UBN2 CSTF2T GIMAP8 TSPAN17 DIP2C FAM8A1 ZNF594 FLG UBR3 DDX3X SPP2 PLXNB1 CDC42BPB BCL11A TCF3 FOXP1 PPM1D BRWD1 THSD7A FREM3
Column: 41422_2018_53_MOESM11_ESM.xlsx-hcASD_interactions_with_pASD-targetGene
Caption: Autism risk genes might be up-regulated in mid-gestation human cortical projection neurons.**5**  Supplementary information, Table S5

Genes (1491): PDLIM2 PCOLCE2 PLPP2 NFKBIA PNP TNFRSF1B COL6A1 GCHFR NAP1L5 RNF213 HLA-DRB1 SCN4B RHOJ ATP6V0B MYO10 PLAC8 HOPX VAT1 FMNL3 IL17RA OAS2 PLS3 SERPINF1 REEP3 CLEC2L NOL3 SCN2A IKZF1 HSD17B12 S100A11 FYB1 TPM2 IRF1 ISYNA1 ETS1 SMIM29 AOAH NOSTRIN MARCKSL1 DMRT3 LIMS1 RHEB AFAP1L2 MSMO1 PLEK CD83 ST6GALNAC3 ROGDI TM7SF2 C1QTNF3 SLC40A1 NEUROD6 CCR1 THAP4 JUN DOCK8 THSD7B SERPINB9 CADM2 CYB5R3 ACKR1 ATP13A2 FN1 CPD PAPSS2 C1orf53 CORO1A PRELP NIPSNAP3A AGPAT1 DUSP2 IFI30 VAT1L CD14 TUBA4A BNIP3L CRYBB1 ARPP21 IL10RA NCS1 CD93 EVA1B TACC1 SNX3 HPS1 REEP2 PPP2R1A CCL4 SLC1A2 PLPP3 SLC25A5 LPAR6 PCDH18 PTPRC DIRAS2 HVCN1 IZUMO4 PYGB ITGB8 GABRG1 GGTA1 FABP7 CDH11 CD86 GGT5 PHGDH UQCR10 NACC2 TFRC APOE MEIS2 ESYT2 ELF1 DLX1 DCX CTSH STK32A H2AJ MT2A CCL3 RTN3 LRPAP1 C3AR1 ABCG2 GRHPR FIBIN LY6H ST6GALNAC5 TIMP3 AAMDC YBX3 PSMB9 TOLLIP NDUFB8 FBLN2 ACTN1 ADAM28 RBMS3 COX4I1 MYO1B GPR153 CA4 BTG2 COPS8 EPN2 PRDX6 COX7C CTNNB1 NEUROD2 CHGB SLC18A3 EVI2A MAP7D2 CCND1 PDXK CYBB DOCK2 FRMPD1 NQO1 CD63 MIS18BP1 STARD13 PPARGC1A ERG NAMPT SYNGR2 CAPN8 AMIGO2 EPB42 BCL2L1 RHOA SIRPA ARHGAP15 S1PR3 SEMA5A TPRG1L AIF1 LILRB4 SYNGR3 LPAR5 HACD3 COLEC12 SAMM50 NEFL PSMF1 NDRG2 CREG1 ANXA6 CLUL1 GRID2 HBQ1 NKD2 EGR1 ADM2 SLC2A1 HBA2 PFKP IFI6 COL4A1 DCAF12 LIMD2 SLC12A7 TMEM9B SRI HEXA HBG2 ANPEP GNG12 EPHA8 BCHE ISCA1 ADAMTS2 MAP1A CDC42EP1 CARD16 SV2B MSRB3 MAP1LC3A CTSB ITGA11 R3HDM1 PRKAR1A CIAO2A RAB6B IGF1 CETP DOCK4 SHISA2 ITGB2 ELAPOR1 CAPN1 ATP5MC3 BLNK SLC1A3 TCN2 PDPN SKAP1 SEPTIN1 AKNA TMEM35B MYO6 CD9 TXNL4A PHOSPHO1 GPR34 DEFB1 TJP1 EBP ADCY1 SLC52A2 CDH18 MT3 POU3F2 COX8A RAMP1 SUSD4 RHBDD2 SCAF11 ARPC3 CDH5 NCOA7 SALL1 NDRG4 TMIGD3 PCMT1 NDUFA13 SAMSN1 TSC22D3 CLEC11A SPOCK2 CRACR2B SEZ6L2 STRADB EPB41L2 RELL1 SLC43A3 EFEMP2 CALR CYB561 EVI2B CD96 SLC41A3 PLAC9 STK10 SEZ6 DOK2 YES1 LAPTM4A CD7 PCSK1N ATP6V0E2 CACNA2D3 PPP1R15A S100A4 INAFM1 ST6GALNAC2 TMEM88 PDGFRB OAF PKM CLEC2D NPL TCIRG1 BST2 MMP15 COX6C NOTCH1 CDK14 MYL4 SIGLEC8 HBB NHERF2 KLF4 SCGB1D1 TMBIM6 EMP3 GAA BLVRB PLD1 VSIR TIPE1 BCAR3 CD68 GUK1 ENTPD3 PPP2R2B AP1B1 C1orf122 CCBE1 GLRX5 C3 TBC1D10C GPCPD1 HSPA1A POLR2L ACVRL1 GPER1 HCK ATP5F1C FLNA CALY ATP6V1E1 SCARA3 SYTL1 LTB4R SELENOM FDPS CLEC3B WWTR1 ARHGEF1 LAIR1 PMP22 ATP5F1B SLC25A4 GPN3 CNTNAP1 LSM4 HSPB2 LYPD1 NPTXR SUSD3 LAPTM4B P2RY13 SERPINH1 SYP ITIH5 SLC9A9 GYPB CBLN4 SPRYD3 OAT CAMK2B SIPA1 SP110 PSMA7 HS6ST2 GHRH SERTAD1 PEG3 MXRA5 DEGS1 CPM ARHGDIB TPM4 MPP1 CMTM6 CXCR4 FSTL5 PLD4 BCAP31 COBLL1 RASGRP3 PGRMC2 PLVAP IL32 PIDD1 CAV1 ISG20 EFNA1 CPEB1 LST1 FCGR3A CACNG8 LIMA1 IDH1 PCLO RGS2 FECH HTRA1 SRARP MMP28 HPCAL1 TSPAN9 MRPL41 TMEM119 UCP2 MYLK2 PFN2 ATP1A3 IPCEF1 CYP51A1 CCDC13 SLITRK2 TGFBR2 CDH1 MT1E ILK CRABP2 MYO1C ACTN4 SYBU NR2F2 KIAA0930 SLC7A8 FCMR PCSK1 HINT1 CBR1 SLC17A6 IER3 NCDN CD52 LAT2 APCDD1 SLC4A1 CALD1 LRRTM3 CEND1 TUBB4B SLC16A1 NR3C1 COL18A1 ANXA11 CLSTN1 GHITM PSAP LHFPL2 PSME2 CD82 THSD7A TMEM238L NALF1 TXNIP CNN3 CBLN1 SOCS6 PCBP3 MBNL1 LY96 ENO2 RPL13A RHD OAZ1 SELENOW PROCR CD44 VMP1 ARHGAP22 RRAS FCGR2A DNAJB1 SLC27A6 CAPZB TMEM229A CKB PTPRU IFI27 STPG1 CD248 CH25H SMTN PLA2G15 MFSD2A B4GAT1 ADAP2 ENO1 EPPK1 PDK4 PTPRN COL1A2 CD164 PGF FAIM2 CRYAB VDAC1 EPAS1 CERS2 NDUFB3 CD37 UBASH3B ACLY DLX2 KLF2 OTUD1 BHLHE22 DUSP23 DIABLO GMFG EPB41 SLC35F2 EMP2 LHX2 SLC7A5 GALR2 SPINT2 SLC9D1 SUSD1 PIH1D1 ATP6AP1 RCSD1 TANK KCNK4 CSRP2 MCAM RALYL CNPY3 NTM HCLS1 PKP1 ATP6V0C CHST2 BAIAP2 PTPRN2 GZMA WFS1 LAMA2 MGST2 ARL6IP1 PDE4B CD320 ACYP2 EPSTI1 COLGALT1 MAP4K2 SLC60A1 RNASE6 GPR183 CPE LAMC1 LTB WSCD1 ITGB1 DCXR EEF1D GNAL ISG15 CD74 VSIG4 APLP2 ABI3 TMEM47 FKBP1A GIMAP4 EMCN MAP2K3 SHISA4 DLC1 CHCHD7 TGM2 DAB2 OLIG1 CCND3 PLAAT4 RTL8C IFITM2 TENT5C ITGA1 TES CAST RCN1 CCDC80 INPP5D LDHB CDIP1 GOLIM4 CD34 ETV1 CD84 PVRIG KLC1 CSPG4 MEF2A CDH4 IFITM3 SLC22A15 NDUFA8 B3GNT5 APPL2 VEGFB GLRX CYSTM1 NRN1 TMEM163 PRDX5 PSME1 PLOD2 EDNRA DDIT4 NUPR1 ZNF366 IFI27L2 S100A6 IER2 SLC2A3 AEBP1 ADAM12 GCSH CCDC85A PCP4 TMCC2 TCTA PPT1 XAF1 AIF1L GPR6 SCOC UROD COPS7A STING1 STS DOK5 RASSF6 ATP5MK PLXDC1 MICOS10 NHERF1 FOXS1 HSPB1 DOCK9 CEBPD UTRN ITGA5 IRF6 BRINP3 LXN PMEPA1 HHEX ASCC2 NAIP PTTG1IP LY6E PRNP PSMB8 ZNF488 SELL PLXNA2 RPL28 ERBB4 ZFP36L1 GLUL C1orf54 CYYR1 PERP GSTT1 LGALS9 APBB1IP NPC2 TLR10 HCST S100B LGALS1 PKP2 SIRAL2 ARHGAP9 CCDC3 UQCR11 CACNA2D1 ABCB1 DDT ARHGAP4 NECTIN2 GALNT18 RSPO3 HLA-DRA RB1 PTPRCAP PRKCH PDE8A LTC4S HBZ NOVA1 FHL1 LHX1 IDI1 AIM2 CD164L2 RAB31 PTPN6 ACHE SERPING1 DAGLB ID1 FCER1A ATP5MC1 STX1A PDE7B EGFLAM EGFL7 NFE2 CD53 ATP6V0E1 GSN INSM2 IGSF6 PCGF5 PLAT ADGRG1 MYL9 VAMP8 MECOM MAF TPBG RHOC PDZD2 ACSL4 RAB11FIP2 TMT1A C1QB TM4SF18 IRF8 NDUFA12 CNTNAP2 ACOT7 TCF4 ATP1A2 DNAJC1 BHLHE41 RSU1 RIN2 CTSS GSDMD MARCHF8 GSTP1 AGRN LAMC3 RFX4 TFPI NUPR2 ETS2 FBXO2 ST6GALNAC4 MAP1LC3B HTR5A GMDS HAGH ADA GNG3 FBLN1 PTPRE RSAD2 FCGRT FOLR2 FABP5 NCKAP1L PRCP BHLHE40 RGCC CGNL1 DIPK2B HMBS AGTR1 VIM GIMAP7 PPP1R14A DBI LSP1 C2 THSD1 TUSC3 ITM2C TMC8 GM2A DLX5 SRGN SLC7A7 ATP5ME SFMBT2 EBF3 STAT1 MAST4 CKMT1A LAPTM5 BTBD17 CNGA3 TAL1 FAM167A ZNF503 ECEL1 MAP6 MGLL EFNA3 MRC1 REXO2 CD4 SPINK5 PPL CDH6 TSTD1 CMC2 FOS COX7A1 PON2 TAOK3 LHFPL6 CLEC14A CST3 LYN DHCR7 NID2 RTBDN RHBDF2 RCAN2 RDH11 ATP5PD NSG1 TNFRSF1A RAB3IL1 KCTD12 IFI16 NDNF CD36 PPIC CD48 IFITM1 SEC61A2 ID3 ANXA1 SEMA6A PLXND1 C12orf75 LAMP2 NFE2L2 BIN1 TMEM59L TAPBP PIM1 CTSD HYAL2 DUSP6 GADD45B ESAM TMEM109 TNC DDAH1 GNG5 SDSL CSF3R OAS1 RUBCNL NELL1 RHOB PHACTR2 CLIC1 PRKAG2 ITPR2 TLR7 PARD3 FERMT2 FCER1G LPCAT2 CYBA ST6GAL1 H1-2 PODXL MFGE8 PHLDA3 DNAJC12 CKS2 ZFP36L2 DHRS9 PPP1R18 MYH9 PELO CCDC88C CPED1 HBM FKBP9 CAT R3HDM4 AHSP HSPA1B GJA4 ADIPOR1 MAOA LMNA HSPB8 CYTH3 ARHGAP29 OSTF1 FCGR1A MRAP2 HK1 B2M HMOX1 UROS TMEM50B SERPINA1 SCD RAMP2 PLSCR4 CALB2 IFNGR1 GFRA2 STK32C ARRB2 ALOX5AP VAMP5 GPSM3 SPP1 SLA PFN1 MAN2B1 ADARB1 PRDX2 ATP6V1A SNRNP25 SLC2A6 DNER CD81 CX3CR1 APOC1 REEP4 COX5A JAK1 F3 TSPAN33 FXYD5 RAC2 BIN2 NDUFA11 SEMA3C SH2D3C GOT1 SLC20A2 FBXW7 COX6A1 HLA-C XBP1 SLC3A2 APLNR FKBP8 HSPA12B SAA1 ARPC2 GYPA PIN1 FSTL4 ITGAM SNAP25 C11orf87 GAL3ST4 FLT1 JUNB NEFM UACA NCF4 S100A13 AKAP1 HAPLN3 ADORA3 ADD3 TMEM204 ARHGEF26 RELN TANGO2 IL2RG ECSCR RBFOX1 IGFBP5 NTRK2 ZIC2 RHOG HHATL MAB21L1 SCGB1D2 POMP TXNDC12 NDUFA9 GRN DPP7 CAP1 ADCYAP1 GNG7 SCARB1 ENTPD1 SERF2 CXCL14 SELENBP1 ACAP1 SNRK SLC39A10 PXN SAT1 CISD2 GAP43 TAGLN2 SLC12A2 SH2D1A SLC25A37 BCAN SCG2 NCOA4 FOXF2 ERICH5 ITM2B CXCL16 CLSTN2 ROBO4 MFSD1 DNASE2 ECM1 CTSC WASF2 GREM2 CYTH4 ANTKMT SLC7A1 SLCO2A1 NEFH RSPO2 ICA1L DMRTA2 DCN RNASET2 PCP4L1 ITGAL ASAH1 IL6R MARCHF1 SIGMAR1 ACY3 STRA6 FNDC5 LCP1 PRXL2A EMX2 AGPAT2 KIF5C UBE2E2 WNT4 FGD2 XK HYAL3 CAPN2 ITGAX OLFM1 NAA38 KLF1 HLA-A HSPA12A SMOX ADGRL4 TLR4 CABP7 FOSB CASP1 SLC29A3 TIMP1 GATM MGST3 EBF1 GPM6B KIAA1217 FAM162A CYTIP AASS SMIM1 ANGPT1 DHRS11 DTNA COXFA4L2 MKNK1 RAPGEF4 ADRB2 SYPL1 KCNJ8 P2RY12 ACTN2 TNS1 SLC14A1 ITGA4 MARCHF2 CYCS TSPO TAGAP HMGCS1 SH3BGRL3 LITAF MERTK SOD1 BMP7 CYGB DAG1 MYH14 ATP5F1A GDF5 NPB CYP4X1 OLR1 PLXNA4 COL4A2 CIB1 SCG5 CCNDBP1 HLA-E KANK2 ZIC5 SNCB C1QA LYNX1 IL16 FST CSF1R BPGM NAGA HIGD1B FGFR1OP2 IRAG2 STOM HFE B3GNT4 KRT1 RHOH CLU HES1 GAD1 NDUFB9 TRIM58 PRRT2 SPON1 SERTM1 TBXAS1 CYP26A1 SORL1 IQGAP1 PTAFR RCAN1 C7 APOLD1 MNDA PMP2 LCK FOXQ1 PDE4DIP RGS1 CMTM7 S100A10 TMEM130 TEK BNIP3 LUZP2 CRIP2 HBG1 PCDH12 HSPA5 DOCK6 PDGFB DUSP1 DAD1 ADAM9 NFKBIZ ATP6V1G2 ALAS2 SIGLEC10 S100A16 SLC6A12 UNC5B JAG1 ADGRE5 MILR1 TTYH2 TRIB2 GNB4 RNF10 FERMT3 F12 BTG3 PYCARD CLIC4 NOTCH3 MDH1 NDUFB7 SLC25A39 FOXC1 HLA-B SKAP2 FRZB TIE1 LEF1 JAM2 ME1 IGFBP7 RAP1B SNCA LHX3 PTGS1 CAV2 RIPOR2 GGH STK17B ATP5F1E MYL12A TNFRSF11A TPI1 RGS10 LAMB2 ATP5IF1 GPR37 DMTN HBA1 HEY1 MSN NHLH2 SCAMP2 ENG LAP3 FLI1 PARVA HAVCR2 ANP32B PTPRZ1 TIMM17A GARIN5A LINGO2 EMC3 IFI44L ZFP36 TMEM151A ICAM3 RAB37 SYK TLN1 ADCY4 RAPGEF5 VWF OTOS PLCL1 A2M SELPLG LY9 CAVIN2 GLIPR1 BSG RBMS1 PALD1 L1CAM TSPAN6 CAMK2D CXXC5 SLC39A8 STMN3 PLCE1 MXRA7 AHNAK C1QC PDE8B GRIA2 QPCT ANXA5 CAVIN1 MLC1 PLOD1 HIGD1A SPARC PTN BEX2 MYO1F ADRA2C COL5A2 PRAF2 SLCO2B1 EDNRB DPM2 CLDN5 HLA-F ISOC1 DEGS2 NOTCH4 LTBR PCOLCE MDK NTRK1 DHRS3 CLCF1 TP73 SLC38A5 HEG1 MECR NDUFS8 BTN3A2 FSTL1 OLFML3 ECE1 TMEM52B GYPC WFIKKN2 MGAT4A GABARAPL2 ATF5 LY86 KCNIP4 CALM3 TPP1 MED12L SORBS3 NINJ1 GOLGA8B IFI35 ARPC1B TTYH1 ENC1 CLEC2B TREM2 CD69 CA2 ALDOA RGS3 PLXDC2 CDKN1A VCF1 WIF1 OPCML TESC PSAT1 TSPAN7 FANK1 PRR13 IGSF9 SLC38A3 VWA1 TGFB1I1 STAB1 NID1 HERPUD1 KLHL13 CD300A TFEC DENND2D MAP4 CYP3A5 KRT222 WRAP73 ADGRF5 KDR YOD1 PRPH CD47 TMEM14A PIP4K2A ARHGDIG ATP8B4 DPEP1 RGS5 ARHGAP45 TSPAN3 TRH GADD45A SLC1A5 PLD3 CSK POLD4 BGN GRM2 CYB5A NELL2 FBXO7 SCARF1 MYCT1 SEC11C TMEM255B TSC22D4 IGFBP4 SERPINE2 LAMB1 TUBB6 NDUFAB1 COX7B MS4A7 LRRFIP1 ABLIM1 MIMS2 LSAMP GPI MFAP2 COX14 GMPR GNG11 LGMN ZEB1 LIPA TMBIM4 ISOC2 PLCB4 FHL3 ITM2A ARHGAP18 G6PC3 P2RX4 VSTM4 SATB2 NAA20 LMO2 OTULINL GSG1L PECAM1 SP100 HEMGN RGMA SERP1 LAMA4 COL6A2 GAS6 ARL4A VCL EPHB6 MPEG1 NIPAL3 RNASE1 CYFIP1 CPNE9 INSIG1 CNN2 NKAIN4 ATP1B2 SERPINB6 COL3A1 FPR1 COTL1 HAPLN1 CKMT1B SYT5 TYROBP CPVL GPX1 CRIP1 FKBP2 CTSL PGAM1 LYST ANKRD29 RNF130 CAMKV IL6ST CASZ1 CD3E NDUFA1 EPDR1 IL13RA1 NDUFB6 ATP6V1H RGS19 MLLT3 ZBTB18 ALDOC ZFHX3 TM4SF1 SRCIN1 OSBP2 TMEM45A SCRG1 SEZ6L RAB3A CAVIN3 HPGDS SOX2 PTPRB TXN JCAD DYNC1I1 COX5B PARVG
Column: 41422_2018_53_MOESM9_ESM.xlsx-DEGs_of_8_Big_Groups-gene
Caption: involved in the corresponding biological processes, as expected (Fig. 1b and Supplementary information, Table S**3**)  Supplementary information, Table S3

Genes (183): PDE4DIP BRINP2 R3HDM1 EIF1B TSPOAP1 ANO3 GULP1 ITPR1 CELF2 SYNE1 DLX1 SLC27A1 RAPGEFL1 GOLGA8A CSMD1 NTRK3 MLLT3 FGF17 MYO6 PROM1 SLA PLEC DGKH PPFIBP1 CAND2 SGSM1 CACNA1B STX3 RYR2 ANKRD18A PTCH2 LIMS2 RPS6KL1 ANKRD36B NPY1R JAG2 PDZD2 PPP2R2B PNCK ZFHX4 DDAH2 AHI1 FADS3 TMEM178A GRID2 RGS11 DNAJB2 ARL4D PCLO SLC8A3 PFKP NFIA LGI4 SST PTPN13 FAM227A AP1G2 EXD3 NXPH1 DLGAP2 SPTBN4 HIC2 MYLIP MMP17 CNTN3 ARFGEF3 NFIB RNF213 CNR1 BTG1 PTPRK HSPA1A CPNE7 CC2D1A PHLDA1 CSMD2 LHX6 RYR3 EZR CXCR4 CACNA1A NIN LTBP4 IGFBPL1 HSPA1B PLS3 LRRIQ1 RASGRP2 CACNA1E DYNC2I1 SERPINB9 STK36 DOCK9 RAP1GAP ARPP21 CSGALNACT1 GABRB1 LRRC4C RNF207 CACNA1I DLX5 KCNMA1 GOLGA8B SYBU LMO7 SLC4A10 RBP1 BOD1L1 HYDIN CSRP2 PDIA2 ACTN2 EEF2K DLX2 JAKMIP3 BICDL1 PLEKHA6 RAP1GAP2 PKD1 SAMD5 FBXW7 SEC31B ENC1 ACADVL SPEG GNB3 GRB14 TSBP1 PDZRN4 MAF GAD1 TARBP1 ZBTB20 MDK SHISA9 KHDRBS2 SNX32 ADAM11 TMEM74B CACNA1C ERICH3 TIMP3 PTCHD4 LAMA5 CAMLG FBN3 KIF1C SLC26A4 PLXNA3 GRP PPFIA4 SCN2A ERBB4 ELMOD1 MEIS2 DAB2 SLC2A13 TNK2 SCN9A GDA ACAP3 KLHL3 FOXK1 UACA ANKRD36 NRBP2 DMWD POU3F2 PNMA3 MYO1C POU2F2 ABCA5 SRRM3 IGSF21 CALB2 ACKR3 ABCC8 CACNA1G SCGN FOS STX1A EPHA7 MST1
Column: 41422_2018_53_MOESM9_ESM.xlsx-DEGs_of_12_In_and_Ex_Clusters-gene
Caption: involved in the corresponding biological processes, as expected (Fig. 1b and Supplementary information, Table S**3**)  Supplementary information, Table S3

Genes (1258): C1orf198 GAL3ST1 CLN8 PHLDB1 GAMT NUAK1 DRC11 AGAP1 MOG HOXD1 CLIC1 C21orf91 ERMP1 FAT3 TIMP2 EMID1 MYBPC1 ASPH HSPA2 DTNA PRR11 WNK1 TMT1A PLPP1 JPT1 ASB1 GARNL3 HOOK3 GAS6 GAB1 SH3KBP1 CLCN4 DOCK10 DENND5A CDC25B MKKS MBP MELK ANO10 TNS3 ZNF160 HHIP APIP ACER3 SLC1A4 TSC22D4 UBE2T SHISA2 TMEFF2 TRIM59 NCOR2 EIF4E NKAIN2 SERINC1 AQP4 IL6ST CD47 SPOCK2 IFNGR1 CDK1 LRRC3B IGSF11 TMEM178A DCTN1 ALDOC LAMA1 CDR2L PSD2 MIGA1 DLG1 PLK4 LCOR PLK1 DDAH1 KCTD8 DNAJC6 RAP1A SETD7 ZNF365 ERRFI1 NXPE3 CKAP5 SACK1D GAS7 FAM131B H2AZ2 FAM174A CD200 SEMA5A MPZL1 CLIC4 KIF5B ADCYAP1R1 LIG4 PIGG SLC27A4 DLL3 FAM124A EGLN3 CCNYL1 ID3 BIN1 HAPLN2 PELI1 GPR62 MCM4 CPE EDIL3 ID4 F3 TRIM2 MRPL51 CCNF LZTS2 LIPA SPMIP6 AURKB CEP55 SPRY4 SSPN MOB3B MACF1 S1PR5 FADS1 ATP10B SFT2D1 EDNRB TIPE1 SLC71A2 CEP44 ADCK2 PLTP RACGAP1 NMU ADIRF PPP2R5B LPCAT1 CNTRL SEPTIN10 COL16A1 SRD5A3 STIM1 MZT1 MT1X SLC22A6 SLC6A9 WASHC5 GRAMD2B C11orf58 MT3 MFSD12 TMEM125 NIPAL3 FAM107B KCNJ10 ARL6IP1 GAS2L3 CEP70 CDK18 THY1 TCIM HMMR NECTIN1 PRIMA1 MFSD6 ABHD17B RCBTB1 CYLD ASF1B LAMP1 PABIR1 SLAIN1 DOK5 LAPTM4A FRYL KLHL21 TBC1D12 RETREG1 LSM5 ACSL6 NUDT1 GPR155 SLC44A1 ARHGEF10 MIS18BP1 CDCA5 ADCY5 SLC25A46 ILF2 MAD2L1 RRM2 FIS1 TRIP12 LAMP5 PLOD3 RANGAP1 FMNL2 PIF1 RPS6KA2 SKA1 SLC3A2 PRKAR1A GAD1 QTMAN GOT1 PIP5K1B LRRC4C FAH RPL39L MAPRE2 DCN NGFR KLK6 MED19 CENPE RBM48 FAM107A AGPAT4 RNASE1 FAM13C LRRC8B CDC42EP4 TAOK3 AGT SAV1 GDPD2 NINJ2 CXCR4 MINDY3 CTNNA3 UBR1 VEPH1 PLPP3 MAP7 SLC39A12 TXNDC9 PRSS35 ADIPOR2 NUDT12 KIF18A FRS3 TMEM151A H2AZ1 CSRP1 CTTN TSPAN9 ANP32E TSPAN13 RYBP MCAM TMTC2 SPARCL1 STX6 TMEM184B PAK1 COL4A5 ATP5F1E JAM3 CKAP2L RIDA PCSK6 ASPM A1BG REEP3 RHOB FUT8 CACHD1 C2orf80 ETV6 NLRP14 INTS13 ZNF536 COPA RASGRF2 CDK17 CENPA SNTG1 CARNS1 MRC2 PTP4A2 KCNN3 NFIB GRB10 SEMA3D MANSC1 SPSB1 ANKH GPR17 ACAN PSD3 MPV17L2 FECH TM7SF2 AGPS DUSP6 SECISBP2L PLAT ERMN MAN2A1 PEDS1 FAM110A SFXN5 MSMO1 LACTB2 PLAGL1 TAF10 CNTN1 GASK1B ARHGEF37 TARS3 PSRC1 G2E3 C6orf47 ENDOD1 LDLRAD4 ID2 SHTN1 TTL ADORA2B IGSF8 SERPINE2 BBOX1 XTBD1 FRMD4B NR2F1 H2AX ROPN1 ANLN CLDND1 DSCAM PHLDA1 LHPP SKA2 PPFIBP2 BUB1 TOP2A NME1 PDE1A RASSF2 CNIH4 GPRC5B TUBB6 UNC5C SFTPC MEF2C RELT ZEB2 ATP1B2 SPTLC2 SCN1A HMGB3 APOLD1 NDRG1 BROX PLEKHA1 STRN PDE4B PTTG1 SCAMP5 PRODH PLP1 NKX6-2 TROAP PCSK1N DOCK9 DEPDC1 TRAIP CEP104 TNS2 CLASP2 ST3GAL5 CD9 HIRIP3 CCDC90B MOSPD2 LMO7 ADAMTS4 TSKU MPC1 HNRNPA1 SLC1A3 KNL1 PSEN1 VXN NACAD ACTN1 SYT9 TLCD5 UBE2C HTRA1 CNTN2 PTPDC1 SCG5 ABHD6 DIP2B NRM GPX3 KANK4 FOXM1 OLIG2 CHADL KIF13B NCAPD2 GAB2 AMOTL2 CBS TMEM230 COBL SPATA13 TECPR2 ACKR3 EZH2 TACC3 SEMA4D CCND2 XRCC4 RARRES2 JADE1 NPNT LRRC10B TMTC4 CERS2 NUF2 C21orf58 C2orf69 TBC1D9 OLIG1 EFEMP1 PAIP2 KIF23 COLGALT2 ENPP2 MXD3 ATAD5 CDCA3 PLPPR1 ARHGEF26 KATNIP CALM3 FAIM RNF103 CCDC80 GPC5 NDE1 STIMATE CENPM SNX30 TMSB15B TTYH2 CRYAB NPC1 CDH19 DUSP10 DNAJC12 GRIA2 MGST1 DCXR AK1 ATP1A2 SLCO1C1 ZDHHC11 FNIP1 DACT3 RRAS2 CDKN3 PLAAT3 FGFR2 CLMN CSF1 CORO2B FOXG1 FGFR3 CCDC18 ARHGAP22 SESN3 ITPR2 COX8A PLXNB3 SPTSSA HSD17B6 SDC2 UBE2Q1 TMEM256 APLP1 CIP2A MYRF CLCA4 LYN ODF2 CAPN3 UBE2Z RAD21 BLOC1S2 AQP6 FABP7 ROGDI EZR FBXO5 ANK3 RHOG TPD52 RIC3 PACC1 NOSIP SMPD1 ZDHHC9 HP1BP3 FADS2 NUCKS1 ATL3 HSD3B7 CBR1 PLXDC2 HMOX2 POMGNT1 ANOS1 TRIP13 MARCKS DUSP26 SYT11 S100B VKORC1L1 RHNO1 LGALS1 DCTN3 PAQR8 VRK3 PTTG1IP RXRG CTSV PGAP4 SLC4A2 DTYMK PTGDS CDC20 RNF13 CFL2 BCOR APLN HYLS1 VWA1 TJAP1 DNAH17 MYO1D IPO13 HES4 LIFR SEPHS2 BIRC5 EML2 CCNY SCARB1 ENPP6 ZEB1 DEPDC1B RICTOR GSN ARHGAP11A PPP1R14A CXCL14 RASSF1 UBE2H IFI44L TP53INP2 RAMP1 GGH GNG7 STK39 UGT8 ATP8A1 CDC25C NCAPD3 GJB6 SYNGR2 AURKA EPB41L2 TFPI CENPF AZGP1 PCDH10 ZFAND5 CYP2J2 SYNJ2 FAIM2 RAP2A MBNL2 ZNF488 CILK1 TMSB15A PCDH9 PTK2 GLUL SPC25 MAG TRIL SORT1 ENTREP1 TYRO3 ARL2 PRDM2 CPOX FAXDC2 TMEM50A PPP2R5D ABHD17A DDX39A MFGE8 SLC24A2 PBK MT1F NRCAM DBF4 H2BC21 BTBD16 ETFRF1 NDC80 MAST3 NEIL3 GJC2 SSH2 LMNB1 SCRG1 PDE4DIP TMCC3 KTN1 DUSP7 DIO2 ST6GALNAC3 PLA2G4C KMT2C C12orf76 MARCKSL1 PCDH20 MPP2 NCAPG SLC25A18 SLC13A3 DLG2 ESPL1 SIRPA PPP2R5C NTSR2 WDR54 PCP4 C5orf15 CCND1 MAPK8IP1 SUSD6 FAM222A PLSCR4 BORCS5 GNAI1 PRC1 TTF2 CDCA2 LRRK2 DLGAP5 PLIN3 C4orf33 TSC22D3 OAT NEK2 CDC42SE1 CENPK CYB5R2 DIAPH3 CLDN11 NCAN KCNJ2 HMGB2 TK1 QKI SHISA4 SLC1A1 PXK KIF2C CHEK2 SAMD12 NFASC RTN4 CDO1 STIL SHKBP1 FNBP1 PDLIM5 ITPKB FBN1 TMEM123 SEMA6D EEIG1 ELL2 BRSK1 PPP2R2A YPEL2 SIK3 RALGDS NCOA7 MICALL1 RUVBL2 RAMP3 AMER2 TNC UBE4B FOS EPB41L3 SGO2 MGAT5 ARL2BP ATP9B CSGALNACT1 GIPC1 KMT5A PRKACB SCG3 SESN1 UBL3 CXADR PHLDA3 GDE1 VMP1 VCAM1 NDUFAF3 FIP1L1 KLRC2 RBMX GINS1 FLNB CNDP1 OAF NIPAL4 RTKN MAPK6 MTUS1 COL9A1 PLPP2 PREX1 FIBIN AMBRA1 RASA3 PAPSS1 NBR1 TOM1L2 SMC4 CENPN GABBR1 HACD3 LPAR1 HSD17B11 GABBR2 QDPR APP CREB5 ERBB3 FBLN1 ADIPOR1 CDC42EP2 CA10 GABRG1 POC1A LRP4 PPP2CB ADO MOBP LIX1 CANT1 GALNT6 SLC6A15 SPON1 ORC6 DHCR24 BTBD3 HBEGF PPP1R16B PDXP SUN2 ZFYVE21 THEMIS2 SLC31A2 PLLP FEZ1 DNAJA4 TCTA USP12 CYB5A SAMD8 PRRG1 LSS KDM4C UNC13B ABCA1 PMP2 ARPC5 TPX2 BCAS1 NXPH1 STMN4 RRAGC KIF14 TSPAN19 PCDH15 LGR4 GRM3 IL1RAP H1-2 MND1 ARHGEF2 FNTA RGS3 NENF BEST1 AHCYL1 SMAD7 NDRG2 PRKCSH ZFYVE28 SLC22A23 LBR ZNF146 EEF1AKMT2 SLC35F1 CKAP2 KBTBD3 GJA1 PAX6 DNER FA2H DTD2 STAMBP RPL36A ENPP4 AIDA TJP2 VSIR HIF3A GJB1 MITF SCD LRRCC1 VSTM2B PEX5L KIF22 MAP1LC3B SELENOW C1QTNF3 INPP5A RFC3 TSEN15 COL20A1 OPALIN SEC14L5 PEA15 CMTM5 SLC15A2 BMPR1B OLFM2 RAB40B FDFT1 KCNMB4 LDLR RGS20 UNC5B LASP1NB STX4 PAIP2B SLCO1A2 HEY1 RAN NPC2 DNM3 PDGFRA CLU RNF4 PAQR6 SPOCK3 CTNNA1 CCNA2 PHF19 SNX29 AGFG1 CHN2 ANO4 TTK FUT9 SPRY1 S1PR1 SH3GL3 MT1M BUB3 ESCO2 NCAPH RORA PCSK7 PARPBP MT2A ATG4C SPATS2L CD164 PBXIP1 BCAR1 NTRK2 GARRE1 CBR3 GAREM1 MEGF9 ELOVL7 KIF13A MAP6D1 ARHGAP23 NEK7 AAMDC TMEM47 DEPTOR ZWINT ASPA DIXDC1 GTSE1 MTMR7 RASGEF1B BOK CEP135 PIMREG SLC22A15 CNP TPPP CENPW CPM LAMP2 ADGRV1 TPRN TMEM209 ALDH1L1 ELOVL6 CYP51A1 ZER1 BACE1 CPD KIFC1 ACSL1 CLCN3 CCNB1 ORMDL2 EPN2 ALCAM LRRC8D VDAC3 PCBP4 ANGPTL1 PHYHIPL SH3GL2 NEO1 ID1 ACSBG1 TF EMC10 SLC4A4 SLCO3A1 ARL4A COPS2 WIPI1 SERINC5 TMEM132B PDE8A NR2F2 ATP1B1 TM4SF1 C11orf71 SOX8 TUBB4B CDH4 ADAP1 MYO1E FRY TSPAN15 TIMP3 DTNB CFAP276 BBX APCDD1 KNSTRN PKP4 GABRB1 ABLIM2 CCNB2 BUB1B AMPD3 CD44 HJURP IKZF5 GPR37 KIF11 RRBP1 KPNA2 NUSAP1 POLR2D KIF4A FAM177A1 TULP4 ZCCHC17 PLD1 CDKN2C NCAPG2 TUBA1C RCAN1 KIF18B SPNS2 BCHE ECT2 BBS2 FAM221A PLEKHB1 GALNT15 TMEM63A HDAC11 LHFPL3 NIPSNAP3A ABCA2 MAP1A TIGAR CA14 SLC12A2 CD22 SLC1A2 RAB9A TMTC1 PHC2 PRICKLE1 ITM2C TCP11L2 DNM2 SMURF1 OSBPL1A UBE2E2 GLUD1 TOGARAM1 SBDS TECR KLF13 RAB33A LPGAT1 ZFYVE19 CAMK2G REEP4 RNF26 SLC35A5 TMC6 BEX1 TUBG1 SLC16A8 RHOU MYLK SGK2 KLHL32 NFIA TRIM62 ANKS1B MMP28 SMTN TESK2 BPNT2 PLEC DYNC1I2 VAMP3 RASGRP3 BACE2 PTPRD RNF130 DNAAF9 LIMD1 ETNPPL SLC7A11 TMPO ELAPOR2 GOLGA7 COL6A1 ARHGEF39 LGI3 P2RX7 LUZP2 PIP4K2A APC BTBD17 LGALS3 MARCHF2 AGPAT1 CSDC2 SPATA2 HTR2A ATCAY LIMA1 RAPGEF5 SPAG5 SYPL1 AOPEP LARP6 EVI2A SLC45A3 SVIP SGO1 LAMA4 SNAP25 LANCL1 VIM AIFM3 C1orf122 SKA3 CA2 INF2 OSTF1 CCDC34 HEYL SOX2 ZNF189 ANKRD40 MTMR2 SERPINI1 SRSF8 KLHL24 MAP4K4 MT1E CPNE5 TMEM144 KIF1A ANKRD44 SHCBP1 PICALM UBE2S TUBB4A SLC7A14 SAPCD2 LDB3 NOG ADGRG1 SGCB SIRT2 LDLRAP1 PFDN2 EMC9 MLC1 LMTK1 GLDN PRR18 ZFP57 PACS2 TMBIM1 OIP5 CHAMP1 PIK3IP1 APOD CHRDL1 B4GAT1 MVB12B BRINP1 CAPS UCHL1 GALNT16 HID1 MKI67 FRMD4A NAV2 NEURL1B NSRP1 BRINP3 NIPA1 SMIM13 MANEA TRAM1L1 WLS SELENOI TTLL7 ZSWIM6 KIAA0930 FAR1 GLTP TTYH1 CKS1B ARHGAP19 DNAJB2 RNF220 SLITRK2 TMEM128 HR PADI2 CKS2 MTRR HAPLN3 JOSD2 PM20D1 ADAMTS18 SH3TC2 DDIT4 SMC2 ALAD PLEKHH1 LMNA GRIN2A PLEKHG3 CNPY2 UCP2 ASCL1 TPM2 TMEM64 GALC HMGCS1 MAP7D1 SNRPA1 NOL4L RTKN2 BTG3 SEPTIN4 EFHD2 DST IL1RAPL1 ELOVL1 DEGS1 EPS15 MARCHF1 PDLIM1 CFAP95 MTMR10 RHEB HTATIP2 ST18 EEPD1 KIF20B TPPP3 FOLH1 FBXO32 DESI1 ULK2 SLC18A2 SPDL1 CDKN1C TFEB SEPTIN8 ATP6V0B KIF20A BMP8A SOX10 APBB1 RAB21 GFAP BZW2 H2AJ PSME2 CDCA8 LDHA SOAT1 TMCC2 KIF15 MAL ELAVL3 APOE ATF7 ST8SIA1 SCARB2 HIPK2 PDE3B CTNNA2
Column: 41422_2018_53_MOESM9_ESM.xlsx-DEGs_of_Glia_Cell_Clusters-gene
Caption: involved in the corresponding biological processes, as expected (Fig. 1b and Supplementary information, Table S**3**)  Supplementary information, Table S3

Paper: PMC6028726 (part 1 of 2)
